Paper: PMC5366155
Gene lists read by software from the paper's tables and supplementary files (Rummagene). Names were converted to human gene symbols, whatever the organism studied; row order is not kept.

Column: 13059_2017_1182_MOESM4_ESM.csv--Gene
Caption: differences more than 0.33 between one LMC against the two other ones (Additional file **4**)  LMC-specific CpG positions of the FC1 data set. A comma-separated value table file. (CSV 256 kb)
Genes (820): SLC13A4 NEK9 WHAMM ACP2 MAB21L2 MCF2L SLC9D1 RITA1 SCRIB RORC GMFG NECAB2 GPER1 TMEM106A TVP23A NUDT18 HLF METRNL YDJC FOXE3 NRXN1 KCNQ4 SLC38A1 MPIG6B PANK4 RASA3 ZFYVE21 GSX2 TRARG1 OCM SPATA2 FOXC1 PADI3 LPCAT1 IER3 PLIN1 HSD17B1 POLR2L DUSP7 FLOT1 TNFRSF6B ALPP ACTRT2 SPIRE2 GAL3ST2 CUL4A AXIN2 LRPAP1 SDHA CCDC50 KANK2 FLI1 RINL NRL CD248 RHOU CD164L2 ADCK5 ENTPD3 ARHGAP22 NWD1 S100A3 LINGO3 IWS1 HEXIM1 UPP1 GPR17 SATB2 STMN1 EGR1 HTRA3 OTX1 ALDH1A3 GCM2 HAAO FBXL8 NR6A1 DLC1 MATK SLC26A1 ATG16L2 EFNA1 KCNJ11 TPRN PYROXD2 GJA4 HPN PLEC ELL2 IL18BP HCAR1 DENND1C NACC2 PRKD1 SHANK1 MPV17L2 HOXB1 ANTKMT TSSK3 RBFOX3 EHMT2 KALRN LY6E LAG3 HDAC11 PRKD2 HOXC8 C1QTNF8 CABP7 GPR83 TBX2 SLC16A3 PKN3 MOG CRK GSR NR2E1 ITPRIP OSBPL3 FFAR3 SP100 CRISPLD2 HIGD1A CRIP1 PPP1R11 TMEM82 TMEM278 PIEZO2 CDYL FXYD6 CCDC8 NEUROG1 NR1H3 SHISA7 RNH1 MEST TWIST1 NXN NXPH4 CPEB1 TBCD CYP2W1 MOB2 DNAH10 PXDC1 IL25 WNT10A PCNX1 TFAP2B KIF21B MYRF TSPAN32 ZBTB47 ANKRD23 CBARP CHCHD6 CPSF4L HOXA2 CORO1B CYP46A1 ZIC5 ACR PAK6 TUBB2B NOD2 GBX2 ABCA2 NKX2-2 DBNDD2 MT3 YPEL4 CIDEB BACH2 CAVIN2 SLC15A3 CCR7 ARAP3 NAPA CNTN2 B3GALT6 RNF39 RGL4 SLC6A20 RAB34 MYORG PM20D1 RIPK4 DLK1 DMPK ISLR2 NMT1 NAGLU HMGXB3 ADCY5 GNGT2 FIGN RPL13 CYB561D1 SCARF1 RAB3IL1 AMPD3 PKDCC TSPAN4 FKBP5 ALLC PCOLCE RBM4 GPSM3 ALOX5AP C1QTNF12 PRDM16 SLC38A2 PFN3 ANGPTL7 HLA-DPB1 FXYD1 CARS1 PADI2 CACNG4 ITPK1 ITGBL1 WNT5A SIRAL2 CLEC14A TBR1 SLC16A8 VSTM2B DIP2C PRSS54 VSIG2 EFS NDFIP1 HIC1 CSTB ARHGEF3 PTBP1 ARHGAP45 MAP2K3 PCK1 TNRC18 ALX4 BAALC ARHGDIB CELF4 MRGBP EIF2AK3 ISLR KIFC2 HACD3 EML2 FAM174C CRTAC1 C1orf162 PTMS NEU4 LRP5 IRS2 EPHX4 CDCA3 MAG PACS2 DLL3 ZBTB22 MXRA8 NANOS3 KRT4 HSPA1B B3GNT9 RECQL4 FCHSD2 CDH22 SP140L FEZF2 FBXO2 SUN1 FOSL2 TRAPPC1 MSX1 NRXN2 ALOX12 GNB2 DOHH DNAH1 CACNA1H DPM2 MZB1 REXO1 ACTA1 GABBR1 PTP4A2 SYNPO GRAMD1B RNF225 GFRA1 HS3ST3A1 ZNF703 DMGDH LGALS1 AHNAK ESYT1 EBF2 NUDT1 MT2A MYO15A SCD AHSG BRF2 KCNF1 PLEKHG3 GUK1 SPDEF DDR1 BACH1 CA5A CYBA CPNE7 TFAP2A SSB VAX1 NKX6-1 ASPRV1 NPS SYTL3 RIT2 DMTN KCNQ2 NKAIN4 IRX5 COXFA4L3 CAMK2N1 CIRBP NFATC4 P4HB EN2 H1-3 CD82 SLC33A2 LAMA5 APLP1 CNP ACKR3 GLP2R FBXO21 GJB2 PPP1R18 ELAVL3 GAS2L1 ZFP36 METRN EPHX3 TMTC4 DEGS2 HOXC9 ADCY3 SCARA5 SLC29A1 PLA2G6 JTB TMPRSS2 SOX21 XAF1 DGKZ LIN37 TMEM185B TNK2 COL9A3 THY1 S100A4 DUSP1 TMEM258 DHRS3 NCOR2 ADCY7 SMARCD1 BCL11A HOXA4 EBF3 SHH KLHL8 ACD PTGR3 CFB NR4A2 NEK6 MRPS15 C5orf15 FMNL3 ALDH3B1 TMEM179 LIME1 IFNGR2 COPG2 MSLN PIK3R2 SSTR5 TAGLN FSCN2 SOX10 ST18 ESAM RHBDD2 RASGEF1C TMEM204 GNAS RXFP4 CLEC11A DCTN1 SGCG CRIP2 SETBP1 ALX1 GUCY2D CDK2AP1 OLIG2 ALKAL2 EMP3 OR12D3 FOXF2 SLC2A4RG TUB SFT2D2 NRARP ABI3 SSBP2 IGF2 ARC MST1R EHD1 BTBD17 PIGT FZD7 LZTS2 PAOX CBFA2T3 PLXND1 GABRD DMRT2 MRGPRF UPK3B ARHGEF4 UQCRC1 MAP3K11 NKX2-3 HDAC7 LRRC4B RAB32 PROCA1 LFNG ADAT3 IRF2BP1 LRRC4 SKA2 FFAR1 NDUFAF8 PEAR1 ZNF512B GATA6 IRX2 IQSEC1 KRT7 GREB1 ZNF549 MAZ CALHM1 RGL2 ALYREF STON1-GTF2A1L CEBPB MAN2A2 STK24 CDH15 GFUS ANGPT1 EVI5L C2orf69 TP53AIP1 FOXH1 TXNDC11 ARHGEF10 OLFML3 CBX4 MYLK2 ONECUT1 PTDSS2 DUS3L MEIS1 BCAT1 ELOA RCOR2 KCNIP3 IFITM1 CLDN11 LGI4 RNF213 ASPA TBX15 SPRY2 IFITM10 KLF16 FBXO5 MEX3B SUSD2 CCDC154 COL11A2 KIDINS220 MAPK3 EEF1A2 RAMP1 DLX1 PLEKHG2 TTBK1 PRDM14 SIX2 PRR7 VWA1 SALL4 GDPD3 NAGA ADGRB2 COL6A3 ZNF511 GTSE1 CCRL2 EHBP1L1 C1QL1 OGFR STK11 TM7SF2 HOXA3 PRKCZ CRMP1 ZNF584 PHETA2 SLC38A10 INS POU3F2 LRP1B MOSPD3 APC2 ADGRA1 CDKAL1 SPATA24 CMTM5 ZIC2 HAPLN2 GAD1 EDNRA MPG SLC16A1 PTPRCAP HSPA1A GLI3 LEFTY2 PAX6 SIX1 SPOCK2 GPIHBP1 ALPG EOGT TLCD3A ZIC1 TNNI2 TEX29 FXYD7 ZNF358 SLC17A7 TMBIM6 TTYH3 MAF1 HTRA1 SETD6 HSPB6 LTB4R PRRT2 ITGB5 ARL5C NOL12 H3C6 POU3F3 NPR3 GFAP SPATA22 SLC44A5 SOX1 GDNF MELTF XRCC3 UPB1 ELN PTPRS DNHD1 GDPD4 LY6D DEAF1 CBX8 TMEM140 BCL11B EBF1 CERS3 HSPB2 GPR179 LY6G6C NYAP1 SRRT AGAP2 WFIKKN2 ETNK1 PIGZ ID3 CALML4 NFIB COL4A1 OSCP1 RTN2 ST8SIA2 REX1BD BCAN ADGRB1 TAGAP FGF8 SRP19 ARTN VASN MT1G LTBR TNNT2 ASCC1 LY6G5C FGFRL1 PKD1 HOPX MITF TSPAN31 SGO2 RAX CNDP1 RGMA CDK5R1 LRAT PAQR6 ZC3H12D PPP1R1C RILP MIDN NAGS RSAD2 GRB7 TGIF2 SP8 SLC30A1 SLC6A12 TLR4 HIPK4 DLX4 UBE2D3 SARS2 HSF5 HOXC5 SOX8 TAPBP PNOC FCN3 KNDC1 KIRREL2 PCBP3 TNFAIP2 BAG4 P2RX1 ADAMTS14 IRX3 CXXC4 MICAL2 ATP5MC2 RPS18 ZNF536 GALNT9 MYL9 PGLS RFTN2 FAM169A PSMD4 TMEM235 ARHGEF7 LMX1A SLC44A2 IL17C SPRED3 DMRT3 ZNF503 ITM2C RBM38 NOL7 CCM2L CDC20 GJC2 MARVELD1 AFF3 NNAT SETD1B SOCS7 TBX3 FXYD3 AMER2 SELENOV ATP6V0E2 ACKR2 BAIAP2 RHCG CABLES1 CAVIN3 TACC1 OBSCN LMF1 GPR37L1 ELANE DHRS11 CYP26C1 APOC1 SLC22A2 MNT GAPDH CD320 OR2T11 ACSS1 SMAD3 OTOS THBS2 PLA2G2A DMRTA2 GPT MRPS12 TUBA3E VPS51 ZIC4 RBPMS PVR SYT8 LXN YWHAE SCNN1A B3GALT4 SSH3 OCIAD2 SECTM1 DYNLT4 FOXD2 PAPOLB ADGRG1 PYCR3 IFITM3 FOS SLITRK5 SLC45A4 SIGIRR ITSN1 PFDN6 LAT2 GNB3 ZBTB12 CALHM2 AMACR PRTN3 GRK2 LRWD1 CPA1 CREB3L4 UFSP1 CMIP INF2 BRSK1 PRRX1 SHISA3 MC1R ANXA2 PIGQ KCNA10 PITX1 KCNE3 F12 NOTUM NR2F1 RIC3 TBX1 SMIM5 CD7 LIF RASL10A ESR1 PUF60 SHMT2 ARMS2 CDK18 AP4M1 BRF1 FBLN2 CFLAR SFRP1 KCNE4 APOE PRDM7 PITPNA CARMIL2 SMIM12 POLR1G TIE1 HLX FOXD1 KCNAB3 SOCS2 RAB3A DHRS4L2 NPTX2 POFUT2 SAMD4B GAL PLEKHB1 CERS4 CASQ2 RPL24 NKD2

Column: 13059_2017_1182_MOESM3_ESM.csv--Gene
Caption: for sub-population heterogeneity was observed for CD19+ B cells. Here two LMCs, LMC2 and LMC1**3**  CpGs used for the analysis of memory and naive B cells. A comma-separated value table file. (CSV 35 kb)
Genes (118): TRIM39 FTL PPP1R18 GNAO1 MGAT3 SACK1H BAG4 SAR1A ZNF454 OR12D3 KCNK7 IWS1 AGAP3 CKB PEAR1 EPN1 SBF1 ISM1 TAPBP SKIL TNFSF14 TRPM5 SFT2D3 IQCE ADO C1QL3 ADAM19 NKX1-1 CYTH1 CMTM1 SRRM2 TNRC6B C5orf15 CYGB OAZ1 PIK3C2B MOG SCARF1 DOCK1 SYNPO2L MDC1 MKNK2 EHD1 ABI3 CBX7 DEGS2 NAB2 MGRN1 SOX5 ZFP36L1 VHL HOXC4 SLC17A9 TNFAIP3 NHP2 SEMA4A TXNDC11 DOT1L BCL9L PM20D1 AFF1 PMP2 MICU3 RBM47 NOTCH1 TPSD1 ZBTB7A GPR84 DEGS1 TMEM278 TEX29 ITM2C HNRNPC CDK5R1 LONRF1 SNORC TNXB KIF21B ARHGAP9 BTG2 GPR146 SRSF1 ITGB1 HLA-E TNFRSF14 CCDC124 RPS11 SYNGR2 OR2T11 FBXL14 WHAMM IRF5 SLC12A6 LRRC34 PACS2 HOXD8 CNOT12 BCL7A RNF166 TNIP2 CLPTM1L ASCC1 GABRA5 LRRC4C RUNX3 TMEM52 STK32A BRD1 AHNAK ERVV-2 ITGAX DEPTOR DLK1 HLA-DOB MAPK15 KCNMA1 PPP5C DOK2
